Source: Rummagene, which extracts columns of genes from supplementary tables. Genes are given as human symbols even where the study used another organism, and not in the table's order.

Genes (15): AKT1 LTF FOS VEGFA STAT6 CAV1 CSF1 ALOX15 SCGB2A2 MAPK8 TEAD1 AQP5 CCL11 HCK LTB4R
Column: v1.xml-Table_1-EGFR

Paper: PMC13590418
